Paper: PMC5804546
Source: Rummagene, which extracts columns of genes from supplementary tables. Genes are given as human symbols even where the study used another organism, and not in the table's order.

Column: dvx006.nxml--Gene
Caption: sites, eight sites were associated (P < 0.05) with Cd exposure group after adjustment (**Table 2**)  results of age-associated methylation by cd exposure groupF5ARID5AABHD14AHCG18RNF32SLC6A4CHI3L2EIF3IGPR25SOAT1ACAP2AFF1FEM1CC6orf15SDC2C9orf64ZBTB5C11orf68DNAJB13GALCCYFIP1C16orf65HOX8BKRT20KRT33BZMYND15GALR1PDE4CPPP1R14ATCF15CCDC117TNFRSF13CCLSTN1EMX1LGI2C6orf174TAP1EBF2LRTM2RDH12SLC35C2
Genes (39): MTCL3 SLC6A4 PDZD9 EIF3I TAP1 ACAP2 GPR25 C6orf15 LRTM2 KRT20 FEM1C EMX1 ABHD14A DNAJB13 TCF15 PDE4C GALC LGI2 ZMYND15 CLSTN1 RNF32 CHI3L2 GALR1 CYFIP1 RDH12 PPP1R14A KRT33B ZBTB5 ARID5A TNFRSF13C AFF1 SDC2 EBF2 SOAT1 SLC35H1 F5 QNG1 C11orf68 CCDC117
